Paper: PMC11241564
Source: Rummagene, which extracts columns of genes from supplementary tables. Genes are given as human symbols even where the study used another organism, and not in the table's order.

Column: ijms-25-07065.nxml-Table_2-Target
Genes (13): TGFB1, HIF1A, CAPN2, BAX, CCN2, IL6, APP, CXCL8, ATM, BAG3, HMOX1, TNFRSF10B, RELA
